Paper: PMC1557811 (part 1 of 7)
Source: Rummagene, which extracts columns of genes from supplementary tables. Genes are given as human symbols even where the study used another organism, and not in the table's order.

Column: gkl529.nxml--Tumor_suppressor_genes
Caption: **Table 2**  Tumor suppressor genes with low G4P and proto-oncogenes with high G4PHGNC symbolFGF4AKT1HRASIGF2BCL3NOTCH1NFKB2FURINJUNBGLI1
Genes (10): APC THBS1 FBXW7 CDKN2B MAD2L1 VHL KMT2C HLTF BLM BRCA2

Column: gkl529.nxml--Unnamed_4
Caption: **Table 2**  Tumor suppressor genes with low G4P and proto-oncogenes with high G4PHGNC symbolFGF4AKT1HRASIGF2BCL3NOTCH1NFKB2FURINJUNBGLI1
Genes (10): FURIN HRAS AKT1 FGF4 BCL3 JUNB IGF2 NFKB2 GLI1 NOTCH1

Column: nar_gkl529_gkl529_Supplementary_Table_3.xls-Tumor_suppressors-Ensembl_Gene_ID
Caption: [Supplementary Material]
Genes (55): NBN TIMP3 CHEK2 HLTF NKTR KMT2C CDKN2A TGFBR2 ATM WT1 ATR PMS1 MCC CD82 CDK1 SMARCB1 NF2 ATRIP BUB1 CDK4 VHL MLH3 SMAD4 FHIT MSH6 FANCA MDC1 NF1 REST MLH1 TUSC3 BLM PMS2 TP53 THBS1 FBXW7 MAD2L1 BRCA2 PTEN APC WRN CASP3 MNAT1 CDH1 TSC1 CDKN2B RB1 TP53BP2 DAPK1 PTCH1 BRCA1 RBM5 DCC CDKN1A MSH2

Column: nar_gkl529_gkl529_Supplementary_Table_3.xls-Tumor_suppressors-HGNC_symbol
Caption: [Supplementary Material]
Genes (54): CDKN1A MDC1 ATR MNAT1 BRCA2 ATM NBN VHL CASP3 NF2 TP53 TSC1 CDKN2A PMS2 REST WT1 RB1 TP53BP2 BRCA1 BLM NKTR SMAD4 MSH6 THBS1 HLTF DCC FANCA APC CDKN2B MCC MAD2L1 MSH2 FBXW7 TREX1 TUSC3 TIMP3 DAPK1 WRN MLH3 PTEN CDK4 BUB1 KMT2C MLH1 SMARCB1 CHEK2 NF1 PTCH1 CDH1 RBM5 FHIT PMS1 TGFBR2 CD82

Column: nar_gkl529_gkl529_Supplementary_Table_3.xls-Proto-oncogenes-Ensembl_Gene_ID
Caption: [Supplementary Material]
Genes (94): FOS AKT1 TCL1A ELK1 NOTCH1 CRKL IGF2 WNT1 JUN EWSR1 MYB AXL FLI1 VAV2 AKT2 MAP3K8 GLI2 CXCL3 WNT2 RAF1 FES BCL6 SRC JUNB CSF1R BCL3 KIT ARAF FOSL1 PARK7 WNT5A DDX6 CRK CXCL2 RET MOS EMP1 GLI1 THPO HCK MPL CTTN BRAF IGF1 TERT ERG EPHA3 FYN EGFR ROS1 MYCN CCND1 TAL1 ABL1 FLT1 EPHA1 FUS MAS1 FGF6 THRA VEGFA WNT3 VAV1 YES1 MAF BCL2 MYC ETS1 HRAS FGF4 PIM1 ETV6 KRAS NFKB2 TAL2 ERBB3 RALB MYEOV REL ARHGEF5 IRF4 MCF2 FGF3 SPI1 ERBB2 FER ECT2 TLX1 CCN3 FGR NTRK1 PDGFB FURIN RALA

Column: nar_gkl529_gkl529_Supplementary_Table_3.xls-Proto-oncogenes-HGNC_Symbol
Caption: [Supplementary Material]
Genes (94): CTTN ETS1 EMP1 EGFR HRAS CSF1R NTRK1 RAF1 GLI1 EPHA1 FYN IRF4 FER AKT1 KIT PDGFB ABL1 TAL2 DDX6 CXCL2 BCL2 BCL3 BRAF ELK1 FUS CRK VAV1 CRKL ROS1 RALA TLX1 FLT1 YES1 PIM1 TERT ERBB3 WNT5A VEGFA SRC EPHA3 FOS WNT3 JUN MOS MYB NRAS RALB FLI1 FGF3 ETV6 FGF6 CXCL3 CCND1 VAV2 MYCN NFKB2 FGR EWSR1 MAS1 ARHGEF5 ERG THRA ARAF JUNB REL WNT1 BCL6 HCK TCL1A NOTCH1 MPL AXL ECT2 FOSL1 GLI2 IGF1 ERBB2 THPO KRAS MCF2 AKT2 FES MYEOV WNT2 SPI1 RET MAF MAP3K8 FURIN TAL1 FGF4 IGF2 MYC PARK7

Column: nar_gkl529_gkl529_Supplementary_Table_1.xls-ChromY_G4-Ensembl_ID
Caption: [Supplementary Material]
Genes (28): SRY PRY TGIF2LY UTY NLGN4Y PCDH11Y BPY2B RPS4Y1 AMELY TMSB4Y PRY2 CDY1 CDY2B DAZ3 ZFY KDM5D USP9Y CDY1B BPY2C BPY2 HSFY2 TSPY2 VCY1B RBMY1F VCY TBL1Y DDX3Y HSFY1

Column: nar_gkl529_gkl529_Supplementary_Table_1.xls-ChromY_G4-HGNC
Caption: [Supplementary Material]
Genes (22): BPY2 VCY PCDH11Y TGIF2LY CD24 CDY1 PRY RPS4Y1 UTY AMELY SRY CDY2A USP9Y RBMY1F ZFY TBL1Y RBMY1A1 DAZ2 TMSB4Y NLGN4Y DDX3Y TSPY1

Column: nar_gkl529_gkl529_Supplementary_Table_1.xls-ChromX_G4-Ensembl_ID
Caption: [Supplementary Material]
Genes (616): SYP ZDHHC15 SLC25A14 TAF9B DGAT2L6 UBA1 PHKA2 MTMR1 ATRX GPC4 OPN1LW OR13H1 ERCC6L WDR44 SPRY3 ZNF41 AMMECR1 ASB12 MAGEA4 RBBP7 ARMCX5 SMIM10L2A PRKX IL1RAPL2 MAGED4 EFNB1 FOXO4 OFD1 CPXCR1 NOX1 EIF2S3 ABCB7 ACOT9 SPANXN3 PABIR2 AKAP14 DHRSX BGN RNF128 RP2 VGLL1 CYSLTR1 IDH3G FAM9A ZNF75D EDA2R PLS3 TAB3 LANCL3 TSPAN7 CITED1 GAGE2A SH3KBP1 MAGT1 GLA SLC6A8 MAMLD1 MAP7D2 VBP1 POLA1 JADE3 NHS LHFPL1 TMSB15A BEX1 ZXDB TBC1D25 PPP1R3F RAB39B ZCCHC12 NEXMIF PHF6 BMX GPR173 GABRE AGTR2 SUV39H1 ALAS2 TSPYL2 AIFM1 MAGED4B ASMTL ARHGAP6 MAOB RPS4X PRRG1 SSX7 TMEM164 FAM133A ATG4A STARD8 GLUD2 PIGA REPS2 XAGE5 CMC4 HSD17B10 KDM5C WAS ARR3 IGBP1 FGF16 TCEAL9 APOOL PAGE4 ZBTB33 CDK16 FOXP3 SSX5 PFKFB1 ZNF157 ARHGEF9 SYTL5 SMS GLRA2 TSC22D3 MOSPD2 ZNF449 ASB9 ARMCX4 AP1S2 KCNE5 ARSF PNMA3 ZDHHC9 PRRG3 XKRX PDZD4 GPR82 EGFL6 SNX12 MAOA RHOXF1 PAGE1 USP11 LONRF3 SYTL4 VEGFD GYG2 TMLHE KLHL15 MID2 AWAT2 TXLNG SHROOM4 SHOX FHL1 LAS1L EOLA1 MSL3 FOXR2 IRAK1 CHRDL1 GPRASP1 FAM199X ZC3H12B ANOS1 DNAAF6 PLCXD1 HTR2C STK26 G6PD KDM6A TMEM187 GPM6B GSPT2 SH3BGRL VMA21 BEX5 XAGE2 SLC38A5 CNKSR2 MOSPD1 SPANXN4 UXT UPF3B MCF2 MAGEA1 FAM3A SAT1 XIAP F8 CHST7 MTMR8 BRWD3 DKC1 FMR1 MBNL3 FATE1 PNCK PWWP3B RS1 KRABD4 CA5B APOO MXRA5 GPR101 MAGEB2 BRCC3 CDX4 SMPX XPNPEP2 TMEM47 L1CAM APLN MCTS2 ENOX2 RBMX2 CTAG2 CCDC120 RAP2C OGT FMR1NB ZC4H2 ATP2B3 RBM41 TENM1 TEX11 SLC9A6 MAGEA8 FGD1 OTUD5 CYBB ZNF185 MORC4 ZNF280C ZMYM3 ELK1 BCAP31 AMELX GPR119 SLITRK4 EZHIP PGRMC1 GPRASP2 NYX IL13RA1 NAP1L2 DCAF12L2 VCX IL9R NLGN3 SPACA5 VSIG4 LPAR4 DDX53 PPP1R2C CLTRN FAM47B TIMM8A TRO LAGE3 CCNB3 PQBP1 TLR8 MAGEB3 FTHL17 TCEAL2 SLC10A3 CLDN2 SRPX SSR4 HPRT1 BCORL1 RPS6KA3 NLGN4X EDA UBQLN2 PRPS2 GPR143 ABCD1 PRICKLE3 OTC MAGEH1 CFP TNMD VCX2 PCSK1N ZFX USP26 C1GALT1C1 SLITRK2 ARAF KLF8 LAMP2 XK STEEP1 TENT5D POF1B USP9X BMP15 SYN1 PLXNB3 APEX2 GAB3 ASMT SLC35A2 RTL4 YIPF6 COL4A6 AR ATP6AP1 DIAPH2 DLG3 TEX13B IL2RG CETN2 MED14 FAM50A GPC3 RBMX PJA1 EMD BEX2 RHOXF2 WNK3 NAP1L3 ACSL4 TCEAL3 DUSP9 EOLA2 MAGEA11 GABRA3 DMD BEND2 DIPK2B CCDC22 AKAP4 PIM2 COL4A5 CLCN4 KLHL13 TGIF2LX SHROOM2 MECP2 DYNLT3 PABIR3 PAGE5 HEPH ATP7A HDX AVPR2 MMGT1 UPRT SATL1 CLIC2 RPGR SPANXA1 HMGB3 SMC1A PLP2 CLCN5 SRPX2 HS6ST2 ARMCX1 F9 NAA10 ASB11 TMEM255A HDAC6 NDUFB11 S100G OPHN1 TCEAL8 ITIH6 FGF13 MAGEB10 TAF1 P2RY10 CNGA2 ATP1B4 MORF4L2 CSTF2 ARMCX6 IL13RA2 HTATSF1 PIN4 NUDT11 NUDT10 LUZP4 MED12 ZRSR2 MAGEE2 SASH3 GRIPAP1 ESX1 DRP2 LDOC1 ATP11C TRAPPC2 FTSJ1 MAGEA10 RADX TAF7L PRDX4 GJB1 IL1RAPL1 TIMP1 RGN ARMCX2 CFAP47 TASL WDR45 PSMD10 MAGED2 IRS4 AKAP17A KCND1 BTK SERPINA7 P2RY4 RBM10 ZIC3 GRPR DOCK11 ARX PABPC5 TFE3 STS PDK3 ARMCX3 NRK XG MAGEC2 KIF4A RIBC1 IGSF1 FAM120C CD40LG ELF4 BRS3 ITM2A ZMAT1 PASD1 DCAF12L1 HNRNPH2 MAGEC3 TMEM31 GEMIN8 MAGEC1 HCFC1 TREX2 RAB9B RAB40A RBM3 ARSL MAGEA2B PORCN HCCS RAB9A RLIM CT55 FANCB VCX3A TBX22 THOC2 UTP14A XAGE3 OTUD6A FAM9B FRMD7 PHF8 ARHGAP4 NR0B1 GATA1 SEPTIN6 NKRF GDPD2 CASK RTL8C PLXNA3 STAG2 TRPC5 IDS FUNDC1 RPL39 GPRASP3 TSR2 PUDP GPR50 DCX TIMM17B TSPAN6 EIF1AX TAFAZZIN SLC25A43 CD99L2 PTCHD1 ALG13 BCOR MTM1 SH2D1A TBC1D8B WWC3 CSF2RA NSDHL FRMPD4 RPL10 IL3RA TBL1X GUCY2F FLNA SSX3 COX7B ARHGEF6 NONO PNMA5 MSN AMER1 HMGN5 CDKL5 PNPLA4 SLC16A2 GCNA NDUFA1 RNF113A CBLL2 ARSD NKAP SOX3 FAM9C DACH2 CHM FAAH2 CTPS2 NUP62CL LRCH2 SPANXC CENPI MAGEA6 PABPC1L2A AFF2 SPANXD TCEAL7 PAK3 GPR174 GRIA3 SYAP1 MAGED1 OCRL CXorf38 NXF3 ZCCHC13 SLC25A5 KLHL34 RBMXL3 CSAG1 P2RY8 TLR7 PGK1 WDR13 RAB33A DNASE1L1 TCEAL1 SSX1 AMOT VCF2 NXT2 BCLAF3 ACTRT1 RRAGB MBTPS2 MAGEB18 UBE2A SLC9A7 RENBP EBP POU3F4 PIR UBL4A PLAC1 ITGB1BP2 VSIG1 SCML1 FAM156B ERAS TMEM35A PRPS1 BEX3 PPP2R3B SMARCA1 DUSP21 PBDC1 NALF2 KLHL4 H2BW2 CXCR3 MPP1 RPS6KA6 PLP1 SLC7A3 PCDH11X ARHGAP36 PCYT1B CTAG1B VAMP7 MAGEE1 SPIN4 SCML2 HUWE1 PHKA1 ADGRG2 MID1 MAGEB4 ATP6AP2 MAGEB6 ACE2 RTL3 CD99 SAGE1 GK PDZD11 SPIN2A PPEF1 GPKOW NDP

Column: nar_gkl529_gkl529_Supplementary_Table_1.xls-ChromX_G4-HGNC
Caption: [Supplementary Material]
Genes (511): ZFX CTAG1A PASD1 GEMIN8 WDR13 CDK16 TMEM31 ITIH6 ARHGAP6 CPXCR1 GPR119 ATP7A HUWE1 VSIG1 ERAS MAGEC1 CD99L2 MTMR1 ELF4 FMR1 CNGA2 PNPLA4 CDX4 ZDHHC9 HSD17B10 OPN1LW AMOT MED12 GPR50 GCNA MTM1 MORF4L2 MBTPS2 MAGEB1 TBX22 P2RY8 SH2D1A CXCR3 TSC22D3 RLIM RENBP ATP6AP1 EBP SATL1 MPP1 CASK SLC9A6 PLCXD1 DIAPH2 IL13RA1 NRK MAGEE2 CETN2 MAOA CLCN4 ACSL4 AVPR2 ZXDB LANCL3 ZNF449 CHRDL1 SRPX2 DKC1 RAB33A ZNF185 USP9X MOSPD1 THOC2 PGK1 EFNB1 FTSJ1 XG GABRE CA5B ZCCHC12 TMLHE NXT2 PIM2 TAF9B TIMP1 ARMCX3 MCTS1 SLC6A8 P2RY10 IL1RAPL1 SYN1 GPRASP3 SYTL5 KDM5C ZNF280C HPRT1 KCNE5 XAGE5 FOXP3 PSMD10 MAGEA2 RTL5 SSX1 MAGEH1 PIN4 AGTR2 PAGE1 BTK ARR3 UBL4A CHST7 HTR2C SLC35A2 FUNDC1 RRAGB BRS3 RGN PRKX SHROOM2 KLHL4 MAGEA12 MAGEC2 HMGN5 PNMA6A IDH3G FATE1 PPP1R3F NHS PHF8 ASB12 POLA1 ASB11 IL9R FLNA NOX1 VCX DOCK11 TEX13B GABRQ SSX2 GPC4 MAGEB3 TSPAN6 CTPS2 UBA1 MED14 STAG2 DCX MAOB ZNF75D IL3RA ESX1 TEX11 GATA1 GPR82 H2AB3 SAGE1 BGN GPRASP1 ZIC3 EMD BEX3 PPP1R2C ELK1 CSF2RA G6PD ADGRG2 TMEM185A ARHGEF9 UBE2A MAGEA8 MBNL3 GRPR PJA1 FAM50A FOXO4 TAF1 PCSK1N CTAG2 ARSL HEPH LAMP2 DRP2 GPR143 TCEAL9 IL2RG BRWD3 CLCN5 GSPT2 HTATSF1 DLG3 DACH2 XK UBQLN2 SYAP1 ATP2B3 APLN UTP14A MAGEA3 STARD8 POF1B MTCP1 PGRMC1 SNX12 CBLL2 NXF2 F8 ABCB7 SLC6A14 CENPI PORCN IGBP1 NONO FOXR2 ASMTL GRIPAP1 COL4A5 PAGE2B MID1 TCEAL3 GLUD2 XAGE3 TENT5D MAGEA10 EDA LHFPL1 PRPS1 NSDHL ARMCX1 SLC10A3 RPL10 FAM3A TENM1 SRPX HMGB3 LAS1L GUCY2F WDR44 GPC3 MSN MAGEB2 PLP2 ATG4A BEX5 GK GPR173 HCFC1 CLDN2 SMARCA1 AIFM1 NKRF PTCHD1 SPANXB1 CSTF2 MAGEA4 NLGN4X PRRG3 RBMX SUV39H1 NDUFA1 CFP GAB3 MAGED2 RAB9A GYG2 SMS ZMYM3 FAM9C SLC38A5 RPL39 ZDHHC15 PDZD11 POU3F4 RAP2C USP26 CHM FGD1 LPAR4 SPANXA1 VAMP7 ATP6AP2 ZNF157 SSR4 OFD1 IGSF1 CNKSR2 IDS GLRA2 PWWP3B NDP KLF8 PLAC1 FAM9A GJB1 HS6ST2 BEX2 PCYT1B GPR101 LONRF3 FMR1NB MAGEA9 RPS4X FAM156A HNRNPH2 FAM9B RP2 SHOX DCAF12L1 H2BW1 PIGA MOSPD2 SOX3 ZNF41 HDAC6 BCORL1 SSX5 SCML1 IL1RAPL2 VBP1 ARMCX2 PIR SH3BGRL RNF128 TRPC5 PHKA2 DNASE1L1 CLIC2 RAB39B SLITRK4 ITGB1BP2 FRMPD4 GPRASP2 TNMD DUSP9 TSPYL2 RBM3 RBM10 DYNLT3 GDPD2 SLC16A2 LUZP4 TCEAL8 BMP15 EGFL6 PLS3 AKAP4 RS1 CYSLTR1 BCAP31 TAF7L XPNPEP2 ARMCX5 EIF2S3 SAT1 ZCCHC13 MECP2 ATRX AWAT2 AKAP14 KLHL13 PNCK GPR174 SCML2 MAGEA11 AP1S2 YY2 SPANXD GABRA3 IL13RA2 PPEF1 OPHN1 CD99 FGF13 WAS MSL3 TIMM17B MCF2 ASB9 AR NUDT11 RPS6KA6 COL4A6 XKRX STS NXF3 SSX3 S100G ARSD PABPC5 KDM6A NALF2 KLHL15 RTL8C WNK3 PUDP IRS4 CITED1 DUSP21 OR13H1 ACE2 GPM6B ATP11C MAGEE1 PLXNB3 MAGED4 AMMECR1 ITM2A ALG13 OGT ALAS2 XIAP C1GALT1C1 FTHL17 MMGT1 ANOS1 AMELX COX7B BEX1 WDR45 MAGEC3 OTC OPN1MW FAM47B SMC1A ABCD1 TBC1D25 VCX2 PRICKLE3 RTL9 TCEAL2 ARHGAP4 DDX3X TEX13A TGIF2LX NR0B1 HCCS L1CAM KIF4A TBL1X H2AB1 SLC25A5 PDK3 RPL36A CYBB SLC9A7 VEGFD RAB9B MTMR8 VSIG4 EDA2R MAGEB6 JADE3 SLC25A53 SLITRK2 SPRY3 MAGEA6 UXT EIF1AX PNMA5 CDKL5 SPIN2A XAGE2 TSPAN7 ZRSR2 UPF3B OCRL VGLL1 MAGED1 TIMM8A VCX3A FANCB LRCH2 PRRG1 DMD ZBTB33 GRIA3 NUDT10 SLC25A14 LDOC1 SSX4 PRPS2 ARHGEF6 USP51 TLR7 P2RY4 IRAK1 ARX TMEM35A ARAF PHKA1 PRDX4 RBBP7 SYTL4 ARMCX6 SPANXC RPS6KA3 CLTRN NYX TLR8 SMPX NAP1L2 CCNB3 GLA ENOX2 PFKFB1 PRAF2 F9 NAP1L3 SYP MAGEA1 APEX2 PLXNA3 USP11 SH3KBP1 RTL3 SERPINA7

Column: nar_gkl529_gkl529_Supplementary_Table_1.xls-Chrom22_G4-Ensembl_ID
Caption: [Supplementary Material]
Genes (334): SLC7A4 IFT27 TRABD CIMIP4 CRYBA4 EIF3L LMF2 TYMP HORMAD2 SEPTIN5 NIPSNAP1 CACNG2 BAIAP2L2 XKR3 TBC1D10A CDC45 IL17RA SAMM50 GNB1L CRYBB1 APOBEC3F TOM1 SRRD BCR DDT HPS4 TBC1D22A HSCB TRMT2A GNAZ SPECC1L BID ADORA2A SERPIND1 PITPNB GGA1 UQCR10 FBXO7 DNAJB7 NF2 MCHR1 MAPK8IP2 PDGFB CSF2RB RFPL1 ACO2 TUBGCP6 CSDC2 RBFOX2 RABL2B SGSM3 EFCAB6 CBY1 SNAP29 DEPDC5 PHF21B NEFH THAP7 RASD2 CBX6 CHEK2 KREMEN1 PMM1 PIM3 BRD1 TNRC6B DGCR8 HIC2 SLC5A4 SLC25A18 MTMR3 GSTT2 RBX1 CELSR1 YWHAH ASPHD2 CRKL MFNG OSM PIK3IP1 MLC1 APOL4 MRTFA KLHL22 ATXN10 ATP6V1E1 SUN2 RFPL3 BIK CYP2D6 PHETA2 MB NUP50 LZTR1 PNPLA3 CBX7 MIEF1 KLHDC7B MCAT TXN2 RAC2 CLDN5 SMDT1 APOBEC3B EMID1 LARGE1 NAGA DUSP18 ASCC2 TMPRSS6 GGT1 CERK TOMM22 IL17REL YPEL1 APOL2 RTCB KIAA0930 ALG12 MPPED1 TIMP3 LIF MCM5 WNT7B CDC42EP1 SMC1B APOL5 SLC2A11 TCF20 RPL3 GGT5 RSPH14 ST13 ELFN2 ESS2 CENPM CHKB PPARA BPIFC RANBP1 SEC14L3 LGALS1 RTN4R GAS2L1 POLR3H KCNJ4 ADM2 PARVB HMOX1 RASL10A MAPK12 NCF4 UPK3A GRAMD4 AIFM3 NCAPH2 AP1B1 PPM1F SFI1 MORC2 TEF DDX17 APOBEC3H FOXRED2 UBE2L3 TUBA8 XRCC6 IL2RB MRPL40 PHF5A CYB5R3 USP18 ZNF70 SBF1 CCDC134 EP300 ATF4 C22orf23 ZMAT5 ISX SREBF2 CLTCL1 GTPBP1 SOX10 PES1 SMARCB1 PRR5 SDF2L1 TMEM184B SLC5A1 DGCR6L MN1 VPREB3 SUSD2 TAB1 SLC25A17 PANX2 TRIOBP SERHL2 MIOX CRELD2 L3MBTL2 RPS19BP1 TPST2 TSPO RIBC2 CCDC116 GSC2 TXNRD2 OSBP2 MED15 VPREB1 TANGO2 RTL6 TFIP11 XBP1 TST DRG1 PACSIN2 RAB36 MGAT3 GTSE1 SLC16A8 PNPLA5 ENTHD1 HDHD5 RNF215 KCTD17 EIF3D SCUBE1 PLA2G6 TOB2 SH3BP1 YDJC SIRAL2 ZDHHC8 C1QTNF6 SNU13 ARSA EWSR1 RANGAP1 RNF185 SNRPD3 NDUFA6 MMP11 KDELR3 RFPL2 PATZ1 TOP3B C22orf31 ZNF280A PIWIL3 H1-0 CIMAP1B HIRA THOC5 P2RX6 IGLL1 TRMU MICALL1 MYO18B HDAC10 CYTH4 CRYBB3 DNAL4 GALR3 PRODH FBLN1 ACR SEPTIN3 GAL3ST1 APOBEC3A SULT4A1 ANKRD54 GRK3 COMT TNFRSF13C RRP7A PVALB DESI1 LGALS2 TMEM121B BCL2L13 TCN2 SF3A1 TTC38 A4GALT RHBDD3 EIF4ENIF1 C22orf15 CACNA1I LIMK2 TBX1 DMC1 PICK1 ADA2 UPB1 CABP7 MAPK11 JOSD1 UFD1 PLA2G3 SELENOO SYNGR1 ZNF74 CCDC117 APOL1 SEC14L4 SEC14L2 ZC3H7B SACK1F INPP5J DGCR6 ARVCF SYN3 HMGXB4 POLDIP3 CARD10 APOL3 GGTLC2 SEZ6L PKDREJ MPST CABIN1 PRAME POLR2F TTLL1 MAFF PPP6R2 DGCR2 SLC35E4 SMTN TTLL12 ZBED4

Column: nar_gkl529_gkl529_Supplementary_Table_1.xls-Chrom22_G4-HGNC
Caption: [Supplementary Material]
Genes (262): DGCR2 CDC45 GRK3 ARFGAP3 IL2RB HIRA PES1 HIC2 TIMP3 TCN2 UBE2L3 BID PITPNB PDXP CSF2RB ADSL OSBP2 SYNGR1 POLR2F ARHGAP8 GGTLC2 TPST2 GGT5 THAP7 SDF2L1 RIBC2 APOL5 CBX6 EP300 NAGA SEC14L3 TMEM121B SLC2A11 TOB2 PIWIL3 SCO2 CRYBB1 BRD1 APOL4 VPREB1 SSTR3 TBC1D22A MCM5 APOL6 TBX1 TSPO YPEL1 CARD10 COMT CACNG2 XBP1 KDELR3 GNB1L SMARCB1 NPTXR RAB36 CHEK2 FBLN1 MB PPARA MCHR1 CRYBA4 RPL3 APOBEC3A ARSA SEC14L2 BCL2L13 ATP6V1E1 GSC2 DGCR8 TFIP11 ADA2 H1-0 PKDREJ PIM3 CBY1 TTLL1 EIF3D TNFRSF13C APOBEC3B EWSR1 SREBF2 POLDIP3 SH3BP1 CRKL EIF4ENIF1 DGCR6 USP18 LGALS1 MRTFA PARVB SNRPD3 MLC1 DNAL4 PPP6R2 ESS2 MAFF MRPL40 GALR3 CRYBB3 SLC35E4 APOBEC3G P2RX6 CSNK1E HORMAD2 PNPLA5 RASD2 CRYBB2 HMGXB4 MAPK8IP2 DNAJB7 PEX26 MPST RANBP1 KCNJ4 GGT1 DUSP18 ARVCF BAIAP2L2 SLC5A1 HDAC10 INPP5J PRAME PI4KA APOL3 PRODH UPK3A PHF5A MTMR3 RFPL2 MN1 ALG12 ZBED4 SEC14L4 ZNF280A ACR RFPL1 CBX7 APOL2 IFT27 SERPIND1 CELSR1 TXNRD2 MYO18B RTN4R L3MBTL2 MED15 PICK1 ZNF70 MFNG CPT1B HPS4 SLC16A8 TAB1 TCF20 PLA2G6 OSM GTPBP1 BCR YWHAH ZDHHC8 SOX10 RTL6 EMID1 PATZ1 GGA1 TUBGCP6 CLTCL1 LGALS2 FBXO7 SUN2 MGAT3 TXN2 TUBA8 SNAP29 BPIFC LZTR1 SULT4A1 HDHD5 GSTT1 MIF DRG1 ASCC2 RFPL3 CYTH4 NF2 TMPRSS6 PHF21B KREMEN1 LIF LARGE1 DEPDC5 VPREB3 BIK PVALB PPM1F DDX17 TOMM22 SYN3 C1QTNF6 DDT EIF3L RABL2B PMM1 RSPH14 ST13 SLC25A17 A4GALT SFI1 NDUFA6 GNAZ PLA2G3 TNRC6B MAPK11 TOP3B SLC5A4 SMC1B MMP11 PANX2 APOL1 MAPK12 TOM1 ADORA2A NIPSNAP1 NUP50 TBC1D10A POLR3H PACSIN2 APOBEC3C CERK RANGAP1 CDC42EP1 RAC2 DGCR6L ATXN10 DMC1 RBX1 GAL3ST1 IGLL1 MIOX NEFH TEF SLC25A18 ATF4 TRMT1 SCUBE1 LIMK2 NFAM1 SF3A1 UPB1 ACO2 WNT7B AP1B1 PDGFB SNU13 HMOX1 IL17RA GTSE1 TST CLDN5 NCF4 SUSD2

Column: nar_gkl529_gkl529_Supplementary_Table_1.xls-Chrom21_G4-Ensembl_ID
Caption: [Supplementary Material]
Genes (162): CYYR1 RRP1B KRTAP19-2 MRAP HSPA13 DOP1B PRMT2 MAP3K7CL RSPH1 HSF2BP KCNJ6 PKNOX1 C2CD2 MCM3AP NRIP1 DYRK1A SLC19A1 RIPPLY3 SUMO3 CCT8 PRDM15 AGPAT3 PCBP3 LSS ITGB2 SIK1 KRTAP13-2 ETS2 FTCD KRTAP21-2 ADAMTS5 GABPA ADARB1 DONSON PDXK AIRE GART KRTAP8-1 RBM11 SH3BGR POFUT2 PCP4 OLIG1 KRTAP13-1 KRTAP10-6 KRTAP20-2 CXADR WDR4 KRTAP11-1 KCNE2 GRIK1 KRTAP19-1 IFNAR2 FAM3B SOD1 B3GALT5 KRTAP19-4 TMPRSS2 TFF1 RRP1 KRTAP13-4 PIGP BRWD1 CSTB CLDN14 CLDN17 HUNK S100B MORC3 ADAMTS1 UBASH3A TMEM50B BACH1 MX2 HLCS IFNAR1 TFF3 NDUFV3 SON YBEY KRTAP19-6 RCAN1 BACE2 KCNJ15 CLIC6 LCA5L GATD3 IFNGR2 CBS TTC3 KRTAP6-2 ZBTB21 LRRC3 C21orf58 TSPEAR KRTAP23-1 CBR1 CRYAA SLC5A3 DSCAM TFF2 APP PFKL VPS26C RIPK4 PAXBP1 UBE2G2 KRTAP19-5 GET1 SLC37A1 TMPRSS3 MRPL39 CFAP298 DIP2A KRTAP10-8 TRPM2 KRTAP26-1 POTED C21orf91 KRTAP22-1 RWDD2B KRTAP15-1 JAM2 DNAJC28 CBR3 BTG3 COL6A2 TRAPPC10 KRTAP21-1 HEMK2 SIM2 KCNE1 LOC124900467 CHODL EVA1C DNMT3L LTN1 PCNT USP16 COL6A1 LIPI KRTAP6-1 SLX9 SAMSN1 U2AF1 MIS18A USP25 NCAM2 CHAF1B ERG CFAP410 ICOSLG SETD4 SPATC1L PDE9A RUNX1 PSMG1 ABCG1 TMPRSS15 PTTG1IP TIAM1 ATP5PF

Column: nar_gkl529_gkl529_Supplementary_Table_1.xls-Chrom21_G4-HGNC
Caption: [Supplementary Material]
Genes (123): LRRC3 VPS26C PCBP3 RCAN1 OLIG2 TMPRSS2 LTN1 SOD1 KRTAP8-1 PSMG1 BTG3 H2BC12L CHODL BACH1 CLDN17 KCNJ6 CBR1 S100B KRTAP11-1 KCNE2 PIGP SH3BGR CYYR1 AIRE TMPRSS3 ETS2 RSPH1 FAM3B CCT8 CBR3 DNMT3L TMPRSS15 OLIG1 HUNK DSCAM PRDM15 IFNAR1 APP ATP5PO CRYAA UBE2G2 ZBTB21 ERG ADAMTS5 PWP2 CHAF1B PRMT2 CLDN14 CXADR MCM3AP DONSON PCP4 GART LSS SUMO3 TFF1 TRAPPC10 SIM2 PCNT POFUT2 SLC19A1 COL6A1 TFF2 TFF3 SON SLC37A1 KCNE1 HSPA13 HSF2BP ITGB2 RBM11 KRTAP19-3 MRPS6 KRTAP13-1 UBASH3A LIPI CLIC6 TRPM2 MRPL39 ABCG1 PKNOX1 CBS RUNX1 PDE9A IFNAR2 DYRK1A FTCD GET1 TTC3 U2AF1 MX2 JAM2 IFNGR2 SAMSN1 ADARB1 NCAM2 GABPA PFKL IL10RB TPTE AGPAT3 KRTAP19-1 WDR4 TIAM1 GRIK1 ADAMTS1 TMEM50B PDXK COL6A2 KRTAP13-2 B3GALT5 RIPPLY3 TCP10L RRP1B CSTB NRIP1 PTTG1IP KCNJ15 HLCS USP16 BACE2 ATP5PF NDUFV3

Column: nar_gkl529_gkl529_Supplementary_Table_1.xls-Chrom20_G4-Ensembl_ID
Caption: [Supplementary Material]
Genes (459): TSHZ2 ZNF217 EDEM2 ACSS2 NSFL1C ANKRD60 TTI1 IDH3B TGIF2 ARFRP1 YWHAB CCN5 SNRPB BMP2 MCM8 TRIB3 MYT1 OPRL1 TPD52L2 RAE1 HSPA12B CDC25B TNNC2 UCKL1 EIF2S2 MMP24 DNAJC5 CSTF1 BPIFA3 HM13 NKX2-2 PLCB1 BMP7 SRSF6 GTSF1L SNPH E2F1 SNTA1 PCSK2 TP53TG5 ACTR5 TFAP2C ELMO2 PTPN1 SLC17A9 VSX1 TGM6 SERINC3 AURKA MMP24OS NPBWR2 EEF1A2 RRBP1 GNRH2 SLC23A2 PRELID3B WFDC12 CD40 FOXS1 KCNQ2 SYCP2 CDH4 C20orf204 UBOX5 SYNDIG1 SIRPB1 CDK5RAP1 LZTS3 DEFB118 MYL9 LSM14B CCM2L MAVS ZSWIM1 TOX2 NNAT CST7 IFT52 CST1 WFDC3 MATN4 TOP1 AAR2 SPTLC3 AVP WFDC9 SAMHD1 ADIG BFSP1 BHLHE23 EPPIN MANBAL VAPB CDS2 CABLES2 BCAS4 PRND PHACTR3 BPIFB3 PTPRT STAU1 SLC13A3 L3MBTL1 SIRPD SLC24A3 EMILIN3 B4GALT5 CST9L RBM38 GFRA4 BIRC7 COL20A1 MYBL2 CST3 RGS19 BCAS1 TP53RK NCOA3 CEBPB GPCPD1 SLC4A11 SLC2A4RG PI3 MGME1 SRC NECAB3 MYH7B CSE1L LRRN4 GATA5 CST8 HAO1 BPIFB2 SALL4 WFDC11 TASP1 PCK1 ATRN FKBP1A JAG1 BPIFA1 ZNFX1 ARFGEF2 MC3R SLC2A10 WFDC10A CSTL1 PLTP DOK5 DIDO1 LKAAEAR1 TPX2 FERMT1 PROCR INSM1 ADRM1 OVOL2 DNMT3B TM9SF4 SRMS ADNP SLC9A8 DNTTIP1 TMX4 SNAI1 SDCBP2 CST4 WFDC8 PXMP4 APCDD1L SEC23B ZNF335 AHCY CTNNBL1 BPIFB1 TRPC4AP SNRPB2 ITPA ASXL1 VSTM2L NKAIN4 TCEA2 DLGAP4 DEFB127 SEMG1 CBLN4 CRLS1 MRGBP ATP9A WFDC2 PDYN C20orf173 BANF2 COX4I2 MACROD2 BPIFB4 KCNS1 MAP1LC3A KCNK15 PARD6B UQCC1 KIF3B SIRPG PLCB4 SDC4 CHMP4B TMEM74B NELFCD ZMYND8 FOXA2 R3HDML STK35 ATP5F1E ADA OSER1 DUSP15 GMEB2 SCP2D1 NEURL2 HNF4A PROKR2 GSS TCFL5 NXT1 PCNA STX16 DTD1 POLR3F DEFB119 MROH8 C20orf144 TAF4 PYGB SACK1D SNAP25 MTG2 ZSWIM3 SLA2 RAB5IF ZNF337 KCNG1 CHRNA4 TMC2 MTCL2 MIMS2 ZNF334 SGK2 CST11 ADISSP RPS21 RTF2 PIGT TLDC2 HCK GZF1 DZANK1 ASIP NCOA6 SOX12 TTPAL ROMO1 YTHDF1 ZNF512B ZFP64 CNBD2 PRPF6 DEFB126 SPATA25 PTPRA LBP SAMD10 CBFA2T2 GID8 WFDC10B BLCAP NTSR1 XRN2 CTSA PAK5 DSN1 TRMT6 ZBP1 DEFB129 CST5 SNX21 BPIFB6 CFAP61 SLCO4A1 UBE2C FNDC11 PSMA7 PLAGL2 NDRG3 APMAP SACK1C PEDS1-UBE2V1 DPM1 CIMIP1 CDH22 CENPB ENTPD6 SLC52A3 BCL2L1 CHGB DSTN TUBB1 ID1 ZNF341 PLCG1 OXT FAM209A DEFB132 OSBPL2 RBBP8NL TGM2 EDN3 STK4 SPEF1 PRNP DHX35 LAMP5 KAT14 NOL4L CTCFL OTOR ANGPT4 SIRPA SLC35H1 NINL CDH26 NOP56 POFUT1 CPXM1 NFATC2 ADAM33 SEMG2 DEFB125 PIGU SIGLEC1 DDRGK1 GDAP1L1 ARFGAP1 KIF16B CST9 GNAS MRPS26 BPI PHF20 JPH2 PMEPA1 RNF24 AP5S1 ZBTB46 SUN5 PCED1A RIN2 RASSF2 PFDN4 C20orf203 MMP9 GGTLC1 SCAND1 PTGIS SMOX SS18L1 PTK6 CST2 NRSN2 SPAG4 FAM110A NANP STMN3 SNX5 SSTR4 RBL1 RBPJL TGM3 ABHD16B SLC12A5 ZGPAT CTSZ CHD6 OGFR CYP24A1 NCOA5 SPO11 RIMS4 ERGIC3 BTBD3 DYNLRB1 C20orf96 EPB41L1 HELZ2 KIZ PCIF1 PSMF1 PAX1 THBD GGT7 ACSS1 CD93 RALGAPB ITCH SULF2 RALY COL9A3 ADRA1D NDUFAF5 PPP1R16B SLX4IP BPIFA2 REM1 MYLK2 ESF1 GDF5 SLC32A1 CSNK2A1 PREX1 PPDPF DEFB123 TMEM230 PPP1R3D RIPOR3 PDRG1 SLPI NAPB MAPRE1 COMMD7 MOCS3 ZHX3 RBBP9 FLRT3 RPRD1B ACOT8 TOMM34 RNF114 TP53INP2 ANKEF1 GINS1 RAB22A ZNF343 PANK2 NAA20 CEP250 CASS4 GHRH RPN2 RBM39 RBCK1 ABHD12 TCF15 SHLD1 ZNF133 WFDC13 DDX27 FAM217B MKKS EYA2 KCNB1

Column: nar_gkl529_gkl529_Supplementary_Table_1.xls-Chrom20_G4-HGNC
Caption: [Supplementary Material]
Genes (332): SLC9A8 JAG1 SEC23B RNF24 OTOR DEFB129 CDS2 CST9 SNTA1 COX4I2 PLCB4 BIRC7 NXT1 CD93 ADRM1 ACSS1 POFUT1 NANP REM1 MC3R SGK2 WFDC9 MMP9 ATRN YWHAB CST5 PAX1 ZSWIM3 PPP1R16B SERINC3 ZBP1 SDC4 ZSWIM1 DEFB126 EPPIN MKKS BTBD3 EEF1A2 SIRPB2 RBBP9 WFDC12 CST1 PXMP4 NDRG3 ZNF217 DDX27 SLC23A2 PLCG1 TP53RK SEMG2 TUBB1 BPIFB6 WFDC10A SS18L1 JPH2 SLC35H1 SLC4A11 PANK2 SYCP2 CST8 MANBAL SIRPB1 ZNF335 PLAGL2 XRN2 HSPA12B TGM2 ASIP CEBPB PTK6 ASXL1 TFAP2C PLTP NSFL1C TCFL5 BPIFB2 CST3 RBM38 CST11 ZHX3 NECAB3 ZGPAT KCNG1 CST9L ITPA PPP1R3D KCNB1 HCK EMILIN3 ADNP ADA PYGB SNRPB2 HM13 TPX2 TGM3 MYLK2 RBL1 BMP7 SAMHD1 SULF2 THBD PIGT SLPI POLR3F ARFGAP1 ACTR5 SCAND1 SCRT2 MYL9 RNF114 SLCO4A1 TNNC2 ACSS2 INSM1 MYT1 DNMT3B AURKA VSX1 SLC13A3 CPXM1 RAE1 EPB41L1 CBFA2T2 RPS21 PTPRT SIRPA ARFRP1 RBM39 RASSF2 BPI BCAS1 DNAJC5 ATP5F1E DEFB123 PARD6B PROCR ZNF334 SRSF6 ADAM33 ID1 DNTTIP1 STK35 KCNS1 GSS PIGU COMMD7 BHLHE23 DEFB119 CST7 WFDC3 ZNF133 L3MBTL1 RTEL1 ELMO2 WFDC2 BLCAP TP53INP2 NEURL2 ZCCHC3 GNAS BFSP1 RBM12 HNF4A GDF5 SALL4 ANKEF1 EDN3 NFS1 SAMD10 CDC25B MRPS26 DOK5 SLC2A4RG TCEA2 PI3 PCK1 SNX5 PSMA7 YTHDF1 CSE1L EYA2 SLA2 HARS2 NAPB CD40 CST4 VPS16 STX16 RPN2 CSNK2A1 PCSK2 RGS19 STK4 CTCFL SRMS CHRNA4 TGM6 TAF4 DLGAP4 PFDN4 TPD52L2 WFDC13 PTGIS KCNQ2 PRND CTNNBL1 EIF6 NCOA3 R3HDML SIRPD GHRH TRIB3 SPAG4 IDH3B SRC CBLN4 PRNP CDH22 GFRA4 SOX18 GGTLC1 STMN3 NPEPL1 PAK5 KIF3B CABLES2 UBOX5 SLC12A5 RIMS4 MCM8 SUN5 CHMP4B CENPB ANGPT4 MAPRE1 ADRA1D LBP UBE2V1 B4GALT5 FKBP1A MYH7B RBPJL CCN5 BCL2L1 NCOA5 NNAT PTPN1 SDCBP2 RIN2 HAO1 SPO11 PSMF1 MAP1LC3A UCKL1 TCF15 DYNLRB1 EIF2S2 NTSR1 AVP SNAI1 DEFB127 DHX35 OPRL1 GZF1 CYP24A1 OXT PHACTR3 PLCB1 ZNF337 DPM1 PMEPA1 MMP24 GATA5 CDH4 WFDC11 MOCS3 PCNA PHF20 DEFB125 VAPB CTSZ NCOA6 SEMG1 SLC24A3 SNAP25 ARFGEF2 CST2 AHCY SLC2A10 STAU1 GMEB2 COL9A3 SSTR4 TOMM34 TRPC4AP KCNK15 TOP1 BMP2 FLRT3 SNRPB PDYN MYBL2 TGIF2 DEFB118 OGFR RALY WFDC8 ZFP64 CHGB SMOX UBE2C PROKR2 NPBWR2 NFATC2 FOXS1 TM9SF4 E2F1 ENTPD6 NKX2-2 GGT7 CHD6 BPIFA1 NOP56 OSBPL2 ZNF343 CSTF1 DSTN CTSA RAB22A WFDC10B FOXA2

Column: nar_gkl529_gkl529_Supplementary_Table_1.xls-Chrom19_G4-Ensembl_ID
Caption: [Supplementary Material]
Genes (1066): OR2Z1 ZNF44 OR10H1 ISYNA1 ZNF211 AMH CEACAM21 ZNF491 ZNF428 TPRX1 OR7G1 ZNF283 LILRB4 CLEC17A FZR1 CRLF1 GYS1 HAMP BST2 RINL CHMP2A OR10H3 IL11 ZNF875 F2RL3 ZNF235 ADAMTSL5 USHBP1 LIG1 FCER2 IER2 NUCB1 DPF1 CLIP3 FAM187B MBOAT7 TMEM190 MYO9B U2AF1L4 BAX POLR1G ZNF780B SIGLEC7 GZMM RAVER1 NLRP12 ZNF431 REXO1 ZNF613 MED26 TBC1D17 PEPD PTBP1 JAK3 ATP5F1D BRD4 MRPL34 ZNF17 RASGRP4 EIF3G SPPL2B CAPNS1 CA11 ZNF563 GPX4 ALKBH7 PWWP3A TMEM205 ZNF573 PIH1D1 TFPT FGF21 CTXN1 ZNF546 NECTIN2 ZNF324 CCNE1 UQCRFS1 BABAM1 PLAUR PDCD5 ZNF69 TEKTL1 NCCRP1 LYPD5 FXYD5 SIGLEC10 TMEM86B ISOC2 PRKD2 FUT1 ZNF787 NLRP7 MARK4 CNN2 S1PR4 NFIX NOTCH3 NKG7 CLDND2 AP2S1 KISS1R OSCAR CXCL17 ARHGAP33 RETN KANK3 DDA1 TRIM28 EPS15L1 BCL3 ANO8 ZNF43 ZNF700 JUND HPN SCAF1 PRRG2 ARHGAP45 REEP6 ATCAY ZNF443 LHB ZNF230 CEACAM7 RAB3A PKN1 RAD23A CATSPERG ZNF544 CACNA1A ZNF154 SUGP1 UBA2 CLPP TUBB4A LTBP4 CEACAM19 KLF1 GATAD2A DNASE2 ZNF570 ZNF177 GPATCH1 ZNF320 MRPS12 ZNF577 RAB11B PVR PRPF31 BLVRB SIGLEC11 GPR32 LAIR2 ZNF426 SERTAD1 ZNF569 OR7D4 AURKC FCAR BCAM ZNF223 PPP2R1A MAP4K1 SYNGR4 TRAPPC6A MYH14 SYMPK DLL3 GEMIN7 CRX GARRE1 SPINT2 AKT2 SGTA CTU1 ZNF530 YJU2B OR1M1 PPP1R15A ELANE FCGRT CCNP LYL1 TLE2 KDELR1 RPS11 ZNF524 ELL ZNF562 ZNF302 IL4I1 THAP8 APBA3 ZBTB32 UBL5 TRMT1 ZNF461 ZNF226 FSD1 COQ8B LYPD3 ZNF507 CADM4 PIAS4 ZNF180 SLC25A42 LSM4 SLC1A5 TICAM1 NLRP13 ZNF556 PSMD8 SLC39A3 ZNF682 ZNF555 PTPRS TMEM259 ZNF256 ZNF559 PLPP2 CAPN12 LRRC25 ZFP28 SIGLEC6 NMRK2 SLC27A5 ZNF749 MAST1 MEX3D BSG PGPEP1 SPHK2 FPR1 ZSCAN5A CREB3L3 APOE NXNL1 KLK7 RRAS URI1 PSPN NCLN MED16 HIPK4 GIPC1 OR10H2 ZNF121 PIK3R2 COX6B2 ICAM4 NACC1 MAMSTR ZNF780A RAB4B PEAK3 GSK3A CILP2 LILRB5 CYP4F8 ZNF30 ADGRL1 C19orf33 RPS19 QPCTL HMG20B ZNF581 DPY19L3 ZNF473 ZNF471 LIM2 STX10 AKAP8 PDE4A FBN3 OR10H4 ARRDC2 ANGPTL6 IQCN ZNF614 TMEM160 KCNK6 CLEC4M PCP2 KCNC3 SIRT6 GNG8 IGFLR1 ZNF233 EMP3 THOP1 NAT14 ZNF816 EBI3 VSTM1 NDUFB7 ZNF442 CERS4 FBXW9 RNASEH2A DOHH PBX4 RGS9BP KLC3 ZNF765 GTPBP3 ARMC6 PRX PPP6R1 KLK15 TMEM161A RPS9 EMC10 ZNF529 ABHD8 KLK2 CACNG7 VMAC ZNF653 ZNF100 SELENOW B9D2 ICAM3 ACER1 HIF3A STAP2 ELOF1 ECH1 ZNF627 LRP3 SAXO5 TMEM145 GRAMD1A TPM4 UBE2M ELAVL3 MRPL54 MEGF8 CGB7 TRPM4 LGALS14 MEIS3 KMT5C APC2 MAP2K2 ZNF575 ZNF791 ZNF536 YIF1B GRWD1 ZSWIM4 KIR2DL1 TSPAN16 AP1M2 NKPD1 CAPS PSG6 SHFL CCDC8 SIGLECL1 SLC7A10 CDC34 ZNF584 ZNF439 HOMER3 MZF1 SNRPD2 IZUMO4 C19orf47 PPP1R12C ZNF568 YIPF2 B3GNT3 RAB3D SACK1E POLR2I CNFN MYDGF MAN2B1 ZNF71 ZNF560 CCDC97 HSPB6 CLEC4G LILRA5 GMFG ZNF419 EID2B RPL18A ZNF430 ZNF671 HAUS8 EPOR PODNL1 USE1 MCOLN1 ATG4D UPF1 IGFL3 ACTN4 PNPLA6 NWD1 ERCC1 PLEKHJ1 KLK10 RPL36 ZFP36 KIRREL2 RYR1 CCL25 ZNF296 SARS2 TEX101 RAB8A KLK11 FAAP24 PLA2G4C NDUFS7 C19orf12 ZNF417 ZNF615 LPAR2 HACL2 R3HDM4 RTN2 FBXL12 COX6B1 KLK1 SEMA6B ZNF677 ZNF85 CALM3 SPMAP2 ZNF418 RPS5 CACNG6 BEST2 PTH2 ZSCAN22 ZNF420 ZNF416 XAB2 IFNL3 BBC3 ALDH16A1 CFD POP4 BCAT2 ZNF607 USF2 TMEM38A ZNF541 EEF2 TIMM29 CYTH2 ZNF558 ACP5 DBP ZFP82 NOP53 MVB12A ZNF543 TRIR SLC6A16 TRIP10 SH2D3A GIPR ZNF547 NPAS1 SLC7A9 TMPRSS9 KHSRP DMPK PGLS CEACAM6 UPK1A DMAC2 MYADM TEAD2 C19orf53 RPL18 MYBPC2 ETHE1 JSRP1 ZNF761 ADGRE2 SAFB2 FCHO1 ZNF610 PNKP CEACAM4 ZNF497 PIP5K1C LDLR CIB3 GRIN2D DKKL1 ZNF766 EML2 LONP1 WDR62 LRG1 DNAJB1 ZNF57 NLRP2 CDKN2D SLC27A1 MLLT1 UBE2S LIPE ACSBG2 RPS16 ATF5 OR7G2 PIN1 C5AR1 ZNF331 KLK5 TECR PLEKHG2 ZNF574 ZNF347 ZNF701 COL5A3 SNRPA ARHGEF18 OR7C1 ZNF45 TPGS1 ZNF446 CIMAP1D NAPA DUS3L RELB CPT1C SIGLEC9 GMIP ICAM1 TMEM59L ELSPBP1 BRME1 NOVA2 APLP1 CLEC11A PCSK4 CASP14 ASF1B JUNB KLK14 SHD GPR42 CATSPERD FPR2 ACTMAP S1PR5 ATP1A3 ACTL9 PPP1R14A TNFSF14 ZNF599 ZIK1 KRTDAP DNM2 ZNF549 KRI1 GAMT NFKBID LGALS7B AZU1 U2AF2 ZNF583 ZNF329 GADD45GIP1 PDE4C REX1BD NAPSA IRF2BP1 ZNF77 EIF3K CEP89 GPI MED25 POLRMT SF3A2 ZNF480 CDC42EP5 RASIP1 DAZAP1 TCF3 PRKACA PLPPR3 MATK KPTN PTGIR ZNF227 ZNF730 ZNF571 MISP ZNF266 TULP2 ZNF317 ERF ADAMTS10 CKM PRKCG WDR88 SPC24 ARHGAP35 SHANK1 TIMM13 XRCC1 SPACA4 TSEN34 TNNI3 KDM4B LILRA1 RAX2 TYK2 FAM32A FKRP KLK8 CACNG8 ZBTB45 GALP CYP4F12 ZNF132 TOMM40 MOB3A AP1M1 ZNF792 LILRB2 DHX34 RFX2 SLC17A7 RPS15 ZBTB7A ACP4 LENG8 NR2F6 RLN3 GGN SH3GL1 KCNN1 SULT2B1 C19orf44 NLRP5 SULT2A1 DACT3 STRN4 GP6 RNF126 ZNF649 ZNF773 POLR2E DHPS RANBP3 GCDH ZNF540 GDF15 ZNRF4 PLD3 PTOV1 MARCHF2 TNPO2 OR1I1 SLC44A2 DOT1L PRDX2 SUPT5H PPAN NRTN FOSB ZNF20 TNFSF9 ANGPTL4 SLC25A23 LGALS13 PPFIA3 TMEM91 NLRP8 RTBDN SYT5 FUZ MKNK2 FBXO27 LGI4 BCL2L12 CELF5 IRGQ KCNN4 HRC MAP1S ETV2 LSR NLRP11 COLGALT1 GNA11 FTL VRK3 NR2C2AP NDUFA3 ZNF490 NTN5 KLF2 ZNF114 GRIN3B ZNF441 LILRB1 ARID3A KLK6 STXBP2 KCTD15 SMG9 CLC ZNF382 EPHX3 OAZ1 HDGFL2 ZNF628 VASP CEACAM5 HCN2 SSBP4 EHD2 A1BG SLC1A6 MADCAM1 ANKLE1 PGLYRP1 FIZ1 ZNF582 AP3D1 DYRK1B MYO1F TMIGD2 CALR USP29 RHPN2 EVI5L ETFB PRSS57 KCNA7 LENG1 KLK12 CIRBP NFIC GTF2F1 RDH8 SLC35E1 ZNF433 CRB3 CCDC9 IFNL1 CGB3 ZNF135 NFKBIB ZNF333 NLRP9 IGFL1 LGALS4 LSM7 ZNF222 HSH2D SYDE1 PAFAH1B3 MYPOP PGLYRP2 PSG8 PPP5C MCEMP1 RFXANK ILF3 OR7D2 WDR18 LRFN3 TSLIG3C COMP ZNF221 HAS1 OR7A17 OLFM2 KLF16 CD209 CGB5 CARM1 ZNF667 ZSCAN4 ZNF548 SIRT2 ZNF835 IL27RA ZNF506 SELENOV DAPK3 DNMT1 ZNF14 AXL NLRP4 ITPKC TMEM147 PLIN3 GAPDHS ZNF567 ZNF274 BRSK1 SLC5A5 BTBD2 ZNF665 ZNF460 ZNF552 ZNF776 ZNF561 AP2A1 PDCD2L DHDH CEACAM8 KANK2 ZNF526 CBARP NDUFA11 SPACA6 ICAM5 FKBP8 CYP2S1 PHLDB3 EXOSC5 TNNT1 TBXA2R ZNF444 PLEKHA4 PEX11G HOOK2 PAF1 ZNF440 WDR83 IZUMO2 CRTC1 TSSK6 DMKN COPE ABHD17A FFAR1 HSPBP1 YJU2 NIBAN3 PLEKHF1 NCR1 PTPRH CARD8 SCN1B KXD1 ZNF784 HNRNPUL1 KEAP1 SNRNP70 MAG APOC1 ZNF257 MPND ADGRE5 CD37 ZSCAN18 FUT5 LAIR1 HAPLN4 OR7A5 LRRC8E ZNF175 IL12RB1 TLE6 CBLC CYP4F11 RBM42 HSD17B14 ANKRD27 ZNF681 ATP4A AKAP8L MICOS13 KLK3 RUVBL2 TIPE1 OCEL1 BLOC1S3 SPTBN4 CD33 ZNF576 CDC37 JOSD2 ZNF101 TIMM44 OPA3 ZNF414 VN1R2 DOCK6 CNN1 PSG9 LMNB2 GPR4 TMED1 SBNO2 PALM CYP2B6 PRMT1 C19orf18 ECSIT EPS8L1 MED29 ERCC2 PRTN3 PEG3 ELAVL1 CYP2A7 ZIM3 FSTL3 PSMC4 ZNF566 TTC9B SAFB ADGRE1 NUMBL RSPH6A ZSWIM9 CYP2F1 ZFP14 ZNF358 NPHS1 MAP3K10 TMC4 ZNF557 UQCR11 RFX1 ZNF493 ZNF264 TGFB1 CD70 VN1R1 FARSA SBSN KLK13 OR7A10 TYROBP ZNF160 HCST IZUMO1 C3 BICRA DIRAS1 ZNF28 ZNF91 PROSER3 TJP3 FLT3LG CC2D1A MRPL4 FEM1A FPR3 HNRNPM CYP2A13 SUGP2 ZSCAN1 CLPTM1 CNOT3 CEACAM1 KLHL26 COX7A1 TIMM50 DDX39A NR1H2 CABP5 ZNF112 GRIK5 CEBPG ZNF600 ZNF790 DDX49 TTYH1 C19orf25 GNA15 GNG7 FBL CD22 CYP4F2 OR4F17 PRAM1 TLE5 CHERP OR10H5 MBD3L1 MIDN LIN7B CCDC124 ODAD3 ARHGEF1 EFNA2 MBD3L3 RCN3 PLPPR2 NCAN ZNF587 CCDC106 SHKBP1 ABCA7 RPL13A CIC SERTAD3 SLC8A2 ZNF415 B3GNT8 IRF3 ZNF675 SAMD4B ZNF304 ADGRE3 DEDD2 OR7G3 HNRNPL ZNF146 SYNE4 ANGPTL8 IRGC ZNF585A ZFP30 C5AR2 NOSIP ACP7 KCNJ14 GDF1 ZNF565 TSKS FGF22 CLASRP FFAR2 CHAF1A CD79A VAV1 MBD3 PRKCSH OR7C2 RABAC1 CGB2 WDR83OS DMRTC2 FFAR3 RPL28 SWSAP1 SIX5 NDUFA13 ZNF83 FOXA3 SNAPC2 TBCB MIER2 CD320 PLVAP EID2 HSD11B1L ZNF554 TMEM143 DMWD ZNF383 SMARCA4 PAK4 PTGER1 CYP4F22 ZNF586
